Paper: PMC7406719
Source: Rummagene, which extracts columns of genes from supplementary tables. Genes are given as human symbols even where the study used another organism, and not in the table's order.

Column: Data_Sheet_5.CSV--characteristics
Caption: Click here for additional data file
Genes (1306): TAF1D, PROZ, ZRSR2, EYA1, PRRG1, CCDC127, ACMSD, METTL25, CGB2, SPATA31H1, HOXD9, PON1, CCDC167, JADE3, PAGE1, FAM209A, OR10A6, PBK, POLR3G, SMPX, TAS2R41, QRFPR, DENND4A, MBL2, KLF8, HSFY1, EMC3, SMIM12, TPPP2, NKAP, OR4F21, ZC4H2, FBXO39, CD1C, DDX3X, USP9X, PLG, SLC16A11, DENND1C, SLC44A2, ABHD12, INMT, COLGALT1, OR10A5, RGR, OR2M4, BOD1, PRLHR, ABAT, UTP6, SOCS2, LPA, CAD, POU2F1, DCTN2, RAET1L, FSCB, ZC3H13, BAG2, INO80, FUNDC1, VGLL3, TMC2, CDKL3, FFAR3, TTC1, TIMM8B, PIN4, TRIM47, PAIP2, TPGS2, B3GALT4, FABP9, PIK3CB, DNAJC6, CAMK1, EXOC2, PLA2G5, RUVBL1, MYF6, TRPM5, TCF21, MACROH2A1, PLCD1, USP32, CRHBP, RUNX1, GRHL3, IL18RAP, BMS1, PPM1G, SLC5A5, SAMD3, MIX23, ATP2C1, TMEM82, DPT, C16orf54, ZNF501, FAM78B, SPANXA1, PFN2, PRDX6, TBC1D24, CBLN3, LARS1, PGK1, MYH11, ASTE1, ENDOU, SEC13, PDZD4, AKR1D1, RARS1, ELOVL6, GPR26, STMN3, ATP5MG, LRRC49, PRELID3B, OSGIN1, TAS2R7, TMEM79, GPCPD1, ALCAM, BBS5, NDUFAF2, ANGPT2, TMSB4Y, SAGE1, PRB2, NR0B1, TTC28, FNIP1, CEP41, NEFM, NHERF1, ENG, TRIM25, EXPH5, SCAMP4, CDX2, RNF212, PRAF2, FGF9, CHRNA5, TRIM23, RBM45, LMO2, PAIP1, LILRA1, ZC2HC1A, SSRP1, RAB2B, OLAH, ZER1, KLB, SLC35G2, PRICKLE1, IRX4, TNNC2, AP2B1, CTNNA1, CHDH, WFDC6, TMEM126A, CTAGE6, XG, HECW2, EMID1, PTDSS2, CRACDL, C3orf70, RGS20, LRRC59, BMERB1, CCT7, SSB, CCDC77, YKT6, KRTAP5-6, FAM174A, ZNF662, S100A5, LRRC4, CD14, CCT5, TSR2, FTSJ1, SLC39A3, KARS1, FAM20A, PLEKHH2, OR13C9, KCTD8, MAPT, YWHAB, RFESD, SERINC2, OR2A2, PTRH2, SEC61G, CCT4, GNA14, NXNL1, SEPHS1, ABCD2, OR7A5, FATE1, TBX21, GADL1, SKOR1, RAMP2, FASLG, ALDOB, LIPJ, FREM1, SNX2, STAC2, RAB7A, CELF5, ZNF624, OR9A2, IL16, GPATCH4, ZNF502, ELOC, CLEC12A, SPNS1, ARMC12, ITGB7, C1orf216, TRIM50, ZNF778, LY6E, QTGAL, ATP6AP2, ACKR1, UMPS, METTL23, AGBL5, MYL3, FYN, SMIM14, OR10A7, ATL1, THAP8, TLE2, ENO1, MVB12B, ATG3, HNRNPM, KRTAP12-2, RPUSD3, EMCN, CAMK1D, WNT11, GPS1, ZNF622, BCCIP, VPS45, ZCRB1, TAPT1, DAPL1, UTP15, RIPOR2, KRT24, GPR87, ZNF518B, SERPINB12, TBCA, MUC21, GDF6, DPH3, TBXT, PIH1D2, GOLGA6L9, E2F5, ICE2, KPNA2, RERGL, RCAN2, CYLC1, CSNK1A1, ZNF831, SLC25A46, BST1, NOL10, OR10G3, H2AC16, SNRPC, EGFR, UNC5CL, OLA1, TIGD6, PSME3, WFIKKN2, TPM3, S1PR5, SSR3, FASTKD3, GAGE12F, KDM8, PDCD11, TRIM9, SPRR2B, TIMM17A, ZFPL1, RNASE3, ADAMTSL2, RBM19, B3GALT2, PDE3A, SVIL, SERP1, GALP, GAGE12H, EEF2K, MALL, SUB1, TSNAX, C22orf31, LIPE, CSNK1A1L, ALG3, ZP3, KLHL35, VPS72, OR10K2, NEIL3, GAGE2A, SLC35F6, RAMP3, EPN1, MAP3K7CL, OR4D2, CENPH, PPP1R14A, RIMS4, UBE2D2, MMP3, TP53TG3B, GOLGA8A, SYNPO2L, SLC25A22, PASD1, PARD3, BCAM, ZC3H4, PALMD, KDM6A, GP6, COX7C, TNPO1, PBLD, CDH18, LTF, IQCC, RNF26, CDK7, PLCXD3, RTN3, ETF1, C5AR2, GJA9, CHRM2, NUTM2F, STEAP1B, SIRAL1, AFM, OR9Q2, TMEM187, PDRG1, ALG8, PPP1R16A, UBA1, PKP2, RAD50, BCORL1, MAP1LC3B2, EGR4, RPS4X, UBE2A, MYL11, FAM219A, SQSTM1, MROH2B, FAM53C, NAAA, JPH4, OR2A14, TRAPPC13, DIMT1, LEUTX, RUFY1, CYP2C9, ID1, CT45A5, SP7, B4GALNT1, EIF4E, TARS1, PRICKLE2, HSPA6, EIF1B, CCDC22, CCDC34, GABRR1, HMMR, TRIL, TFE3, ALDH1L2, PKD1L3, RNF150, DCAF8L1, KDM5C, SLCO2A1, CDK16, SLU7, NKX2-4, FLOT1, BOK, PRR18, GRB2, VPS35, ZPR1, KCTD19, ADGRG5, GART, HINFP, DDX10, LRRC70, PPP6R1, RIT1, GOSR2, DEFA1, IVD, GAGE12E, PLEKHG4, B4GALT7, LPXN, IL12B, PDZRN3, UBE2Z, INPP4B, SNX24, TPM1, ZNF544, BEX3, TMEM185B, LY6H, LCN10, WDR53, CCNJL, UQCC3, TMEM154, PNMA6A, NOP53, SPMIP7, GAL3ST2, OSER1, RCAN1, CHRNB2, TSLIG1, SKIC2, CSNK2A2, STT3A, FAM180B, RBBP8NL, PLEKHG6, CTSH, DDX41, RAB5IF, ST6GAL2, TMEM267, SF3B4, CNTN2, POLR1A, YIF1B, GOLGA6L10, HUS1, ACADS, SYNE2, PLXNB2, FZD3, MOB2, SEC61A1, UBLCP1, LLPH, KCMF1, FAM47E, OR13C3, FIBIN, ERG, CPSF6, SIAH3, MED7, CBX2, CHCHD6, PLN, LDB2, TNK1, RAB9A, SCAMP3, STMN1, PKD1L2, LCMT2, CAMK2D, DDX3Y, MAMDC2, TBC1D10C, ATG12, SRPRB, OXT, CIROZ, TRIM13, GTPBP4, LFNG, EIF2S3, TM4SF18, IL33R, PSMA1, GOLT1B, MRPL3, C1QTNF7, DLAT, LY6G6F, PIGU, UIMC1, ILDR2, BUB3, GOT1L1, SREK1IP1, FOXI1, RPTN, SHISA9, DPP10, RASGRP2, MYH2, NMS, SIN3A, PXT1, HMBS, CMSS1, TXLNG, DOK5, MPZL1, HOXB8, CLTA, METTL2A, MAGED1, OR11G2, HSPA8, PIGX, SMPD3, P3H1, ACKR5, NOC2L, OR8D2, ZBTB3, IRAK4, NHP2, GZMH, KRTAP13-1, PCDH11Y, MYO5C, TTC23, MED8, GP9, ALPK1, TSEN15, MAFG, SLC38A9, JAM2, TMEM147, HOXA2, WDR4, PFDN2, EPB42, TMC8, C2orf76, PYDC1, CSNK1D, CLPX, ZMAT2, FLRT2, NKAPD1, RRP8, ZNF419, TMEM204, C20orf173, TSPAN32, OR1A1, CLEC1B, OR11H1, COL6A5, VSTM5, OR9K2, HEMGN, RBM23, UBQLN2, PRDX4, SMS, EXOC3L2, AGGF1, OR10T2, LCN6, BMPER, NECAB2, UBC, PDCD6, NME8, CFAP20DC, WDR55, MCTS1, MED19, NEDD4L, MRPS30, UNC45B, ABCG5, SLC22A16, DPYSL4, MATR3, DCN, TUBB2A, OLFM1, SLC30A5, LTC4S, IER3IP1, MYOCD, TSPAN17, BRD9, HSD17B1, OR4Q3, GAGE1, SYTL2, CCT2, SRPK1, FZD10, RIMS2, GBA1, DND1, CST2, MTRF1, KDF1, NFASC, TCOF1, BRK1, TNNT3, ADRA2B, LMAN2, GEMIN8, EPHA7, PPP1R1A, ACTRT1, ATP6V0E1, GIMAP1, NRIP2, STAP1, PDLIM2, TP53TG3, TXNL4A, DNASE1L3, TPSD1, IRX1, BCL11B, AP3B1, PDE8A, C1D, TIMM9, GPR12, ATP1B4, SOX15, EIF1AX, CANX, ITIH1, PGCKA1, FIGNL2, XAGE2, ATAT1, GALNT10, POTEA, CD300LG, ZFPM1, USP9Y, ULK3, ANKS1B, APOL2, FAM43B, ENAH, SPANXB1, SPATA3, TBCD, P2RY14, NOSTRIN, OR52N2, CT45A6, ZNF416, APOBEC3H, CDADC1, ACTL7B, PAX2, NPAS4, GOT2, CCDC124, CYP2C8, ATP2A3, MYL6, ISY1, INSYN2B, CENPA, CHAC2, AUP1, OTUD5, MYL2, ETS2, VARS1, ECE2, NPM1, ATP13A2, SLC25A5, CNTN6, EIF5B, DCUN1D3, LRTOMT, SUPT7L, CCDC134, GRAMD1C, SLC2A1, SFTA2, COL25A1, RAB25, RAB24, UBE2B, SNAPC2, SAXO5, OGN, VPREB1, ZNF436, CISH, TSPAN18, RRM2, TRIM27, TUBAL3, SEC14L5, TEKT1, G6PD, ZNF670, PRSS33, CASQ1, CLEC3A, TEKT2, INTS13, DCUN1D5, TAF3, COLEC10, SAP30, YJEFN3, MRNIP, SEC14L3, SLC29A3, RARG, AATF, PPA1, RHOC, HARS1, TLK2, CDK15, FGB, TBL1X, OGG1, CCDC184, NOP16, SRL, ORC4, EDARADD, CCDC157, AQP5, FAM181A, KLRC4, PDE2A, CHAT, GYG1, UQCC6, EIF2AK4, TMCO1, TAL1, HGS, GTF2H2, TMEM278, SMYD4, NKAIN2, TAF9, PCSK1, OCIAD1, CMC1, FTSJ3, CRIPT, CTDP1, POLR2E, ARRDC3, ADAMTS5, MMP20, TAFA1, PLXNB3, KCNA1, ELOVL1, ALB, CBX3, RSPO3, DPAGT1, GJC3, ADH1C, UBE3A, RNF223, TPP1, GAN, RAPH1, CCDC3, S100A12, SIDT1, LPCAT1, FGF18, RALA, UCK2, NLRC3, ERBB2, HMGA1, GAGE2E, RBBP7, ASGR2, LDAH, NAALADL2, FAM24B, NRP2, ACTR6, RRP15, CD19, RFX1, MUCL3, YARS1, DDX49, ZNF334, COMMD10, LDB3, GIMAP8, RPL26L1, CRISPLD1, BRMS1, KDM5D, KLRC3, SUV39H2, FREM2, ADIRF, BOC, CTSG, OR1L4, RAB40AL, METTL13, BORCS5, CCDC116, PRDM12, PITPNM3, ITIH2, PATE4, RIC3, UBE2E1, FAM110D, HINT1, SYNPO2, RNF141, BRSK2, PREX1, ERGIC3, HIKESHI, PSD4, FAM171A1, PPIAL4G, TUBB2B, EVA1C, FBXW9, SAV1, GNB1L, DUSP7, IYD, PGBD1, PHLDA1, LYSET, SKP1, ZKSCAN4, ACOT7, SRP19, TSG101, LIAT1, CFAP92, GCSAM, ABCF2, LCAT, FKBP1A, KRT20, CEMIP, CAMK4, OR5B2, RIOK2, RDH16, OR1L8, UST, MTMR2, CFL1, PARD6B, TRMT6, ZSWIM7, IRAK1, THUMPD3, METTL6, AKIP1, YIF1A, FAM149A, SH3YL1, ABCA4, TKTL1, ARHGEF3, DROSHA, H2AC12, RBMS3, CCDC89, ANPEP, LKAAEAR1, CLEC3B, AP3S1, SCGB3A1, RBM44, DAZAP2, HRG, ANKRD13B, REXO2, ZFP3, SLC24A1, ZPBP, ATP1B3, ANGPTL5, ASF1A, RUNX1T1, GLRX2, CHP1, ADPGK, C18orf21, YIPF5, ASB1, HMGCS2, EIF2B1, C10orf67, DDIT3, H1-0, VPS26A, ATP6V1B1, FAM25C, HILPDA, CHST14, TMEM167A, XAF1, DKC1, CACNA2D2, C7, TIMCC, OR51M1, KIF21A, ELFN1, KIF2A, CACYBP, SACK1D, ATP1A3, PBDC1, SLC35A2, GLCE, MTCH1, C1orf116, SGTB, MAMLD1, LPAR6, KLRB1, RIPK2, ARL8B, OR1I1, OR2A12, RAE1, RCBTB2, DHX29, MPV17L, TLNRD1, GLMP, TMEM185A, CWC27, C1orf226, ZFTA, GARIN2, LAS1L, ISLR2, HADHA, IL19, MAP7, TAAR9, CSF3, SRD5A3, ST6GAL1, GAGE12J, CCDC137, DCAF13, HSD17B2, BICRA, OR4L1, ADIG, EEF1E1, STARD5, OR13J1, GEMIN5, CHRNA3, ASTN1, ZNF462, KHDRBS3, JPT1, RAPGEF3, SERF1B, ATP5F1A, SLC22A1, B3GAT3, RAC1, SANBR, SOX17, DNMBP, ARSK, SLAMF6, POTED, BRD8, RASL11B, MTMR14, UPF3B, HSD11B2, IL1R2, NOC4L, SETDB2, TP53I3, NKX3-2, IPO4, PISD, LYSMD1, DNAJB7, TADA2B, POMT1, HM13, GYG2, CACNG3, RAD51C, LDAF1, PHOSPHO2, THAP2, OLIG1, UACA, MS4A1, GAGE12C, WFDC10A, NPC1, XCR1, MMP21, AVPR2, GHR, CHD8, GLT8D2, LRIG2, CFAP221, CGNL1, RMDN3, FABP6, UQCRH, MED10, FMN2, ELF2, RUNX2, PDCD10, HTR5A, PIGF, SPP2, TCL1A, KIFAP3, PLAC9, IRX6, HSD3B1, KNCN, PEX11B, NLGN2, CCDC146, TLCD1, TREM1, PRKAG1, SNX11, TIMMDC1, OTUB1, APEX2, EPHX4, ATP1A4, NUTM2G, LAMA2, LMOD1, ANKRD52, CHORDC1, MYOM2, USP14, SYNE4, DCT, RSPH4A, RAB41, ARHGEF26, GSK3A, PPP1R10, OR5A1, ZSCAN1, PPIL1, HEXB, N4BP3, TPRA1, DYNC1LI1, AP1M1, PYGM, HEATR3, ACP6, BGLAP, MASP1, SLC39A6, RMND5B, WDR12, GAGE12D, RFLNB, VGLL1, HCCS, FTCD, SELP, GFPT2, SLC2A4, SOX18, OAZ3, CARTPT, IL17F, PAEP, DHRS13, GRM7, SMOX, NCDN, NPAP1, KRT37, SLC25A3, RRP12, STK25, PDE6A, DTYMK, CIMIP6, ANGPTL7, SMIM24, RNF2, OTX2, MYO1E, KCNS1, MRPL36, FITM1, NRXN1, EFEMP1, SYCN, TFF3, TBXA2R, LHX4, GOLGA6D, LCE3E, SMIM15, COMMD3, CSTF2, KCNH8, FOCAD, C11orf96, BEND4, POLG2, SMAD6, LDHA, RLBP1, MARVELD3, PRSS38, LONP1, KIAA0930, ZNF207, COL11A2, BRINP3, MYF5, EIF3M, MEF2C, LRRC19, CELF3, KIR3DL3, ACOT9, LRRTM4, SMG5, MAGEE2, GNPDA1, TCP10L, OGFOD1, GAD2, RNF19B, SPDL1, MYMK, IMPDH1, EHD3, HOXD10, SUPT4H1, IK, TRIP13, NR2F2, HTRA2, CDH1, GRPEL2, SPP1, PAX7, HSPA2, DPH2, PPAT, GPR65, SLC48A1, LRRC42, SCN4A, CNN1, ZCCHC18, TIPRL, GLA, PRDM16, IL33, HARS2, SHROOM4, NAXD, FOXA1, TRIM77, IL13RA2, OR6C68, C11orf21, SYNC, NUBP1, ASPN, TFG, PUDP, TPH2, HES6, ABCA10, COL9A3, ARMCX6, EFCAB3, PROM2, USP8, BCL2L13, NPAS3, IQCF3, ZBTB7C, COPS5, GZMK, VPS25, FCN3, COL17A1, NLGN4Y, MSL3, FBLN2, SLC38A6, CACNB4, BTBD17, DNAJB8, NAXE, NHS, PIP5K1B, USP29, FIGLA, EFNA2, RHEB, ARHGAP31, KRT12, CCDC42, COX6A2, TIMM8A, ULBP2, AP5Z1, DEF8, CCDC63, SLC35A4, TSGA10IP, MRPL9, IGFALS, MARF1, SPA17, NAE1, FBLN5, IFITM5, EFTUD2, AURKC, PTN, CLNK, CTNNA3, FOXE1, KAT6A, POF1B, KLF2, PCDH7, TAAR2, CFAP263, FAM114A2
